Paper: PMC5385132
Gene lists read by software from the paper's tables and supplementary files (Rummagene). Names were converted to human gene symbols, whatever the organism studied; row order is not kept.

Column: NIHMS71446-supplement-Supplementary_Table_3.xlsx-Feuil1-Unnamed_1; NIHMS71446-supplement-Supplementary_Table_4.xlsx-Feuil1-SUPPLEMENTARY_TABLE_4_siRNA_sequences_used_in_this_study
Caption: point during repair (after auxin addition) followed by qPCR at selected DSBs (Fig. S5c, **Supplementary Table 3**)
Genes (6): FMN2, MRE11, RNF8, SUN1, SUN2, XRCC4
